Gene lists read by software from the paper's tables and supplementary files (Rummagene). Names were converted to human gene symbols, whatever the organism studied; row order is not kept.

Genes (11): AKT2 BMP4 DAPK1 FGFR3 GAPDH IGFBP1 ITGAV JAK2 MMP9 PABPN1 RB1
Column: 13048_2024_1452_MOESM1_ESM.docx-0-Gene_Name

Genes (7): AKT2 DUSP1 EZH2 GAPDH JAK2 MMP9 RB1
Column: 13048_2024_1452_MOESM1_ESM.docx-1-Antibody

Paper: PMC11184697
